Paper: PMC6959988 (part 1 of 2)
Gene lists read by software from the paper's tables and supplementary files (Rummagene). Names were converted to human gene symbols, whatever the organism studied; row order is not kept.

Column: elife-50135-fig3-data1.xlsx-Figure_3-source_data_1-Unnamed_1
Caption: genes that are up- or down-regulated in Duodenum Intestine-Chip compared to organoids (blue circle) (**Figure 3—source data 1**)  Differentially expressed genes in Duodenum Intestine-Chip vs. duodenal organoids, related to Figure 3
Genes (448): ANLN, AGXT2, DKK4, OSR1, SLFN11, UCP2, FGD2, GRIN2A, MAP7D2, CDC7, APLN, NUF2, BMP8B, ISX, CDK1, DISP2, HSD17B14, PDZD7, NSUN7, MTBP, EDN2, OTUD7A, PRR18, IL6R, ACE2, NCAPG2, KIFC1, HELLS, SLC15A3, FBXO5, PKMYT1, SLC34A2, ANO4, GINS1, BEGAIN, SERPINI1, NKX1-2, BIRC5, KIF4A, HLF, RAD54B, TMEM82, PLEKHD1, CDCA5, CREB3L3, CENPH, NRXN3, DYNLT2, PLK1, NTRK2, ACP3, TPX2, SLC5A9, CHST3, C9orf152, PRSS57, TCF19, MELK, SDSL, DAO, PDZK1, TMEM37, APOA5, TGIF2, MCM10, TEAD2, CIDEC, STMN1, ALDOB, KCNE3, SPOCK1, UHRF1, EPHB2, PRSS1, KIF11, WTIP, DPP4, CNTFR, XKRX, CDC20, CKS2, MTHFD2, PARPBP, TBXAS1, GGH, CHST4, LDHB, ZC3HAV1L, SERPINI2, ASPM, SSTR1, BMP7, KIF2C, KCNC4, PLA2G12B, EVI2B, ZNF662, DUOXA2, KLK13, GRB14, KYNU, CLEC2D, PHEX, MEP1A, EPHB3, DLGAP5, SCNN1D, FAM111B, E2F1, HOXA3, SLC26A3, ESPN, REEP2, BMP8A, KIF23, ANK1, HMMR, HPD, FANCI, PHLDB2, ANKRD18B, MCM2, CUBN, OLFM4, CDHR2, TECTB, MAD2L1, RUNX2, EPHX2, SIRPA, SERPINC1, LEF1, CD70, FLVCR2, WDR62, CEP78, VASH2, OR2A4, COX6A2, CYP4B1, ANPEP, ZNF367, WIPF3, FCHO1, SPC24, DTX1, PYCR1, MPP2, SLC30A2, CDT1, CBX2, HROB, TMEM169, GGN, MSMB, TGFBR3L, TMEM236, GDPD2, NMUR2, OXT, PDE10A, NT5DC2, FMO4, WDHD1, ANKRD1, ERP27, GPRC5B, KPNA2, SSUH2, MCM7, RRM2, ENPP3, KNTC1, DBP, ZWINT, IQGAP3, EPHB4, ZP2, MCM3, AURKB, KCNJ13, SLC38A5, UBE2T, FAM20A, BAG2, HILPDA, GINS2, DHDH, TGFBR3, LGI3, CCNB2, CA11, ALOX5, ECT2, ARHGAP11B, DEPDC1, MYH7, PAQR7, CYP7A1, SLC1A5, AQP5, ECM2, CHRNA5, RMI2, SACK1D, OIT3, CENPM, AGR2, ALDH6A1, GPD1, NRM, SRD5A2, UPK3A, SPIN4, TRIM40, CYP17A1, NDC80, RACGAP1, TLL2, MLXIPL, LAMA1, CCNA2, PBK, SLC25A15, RFC3, SLC13A2, AFP, TK1, ALDH1L2, FIRRM, ZNF385A, RPGRIP1L, NAALADL1, CCNB1, CEP55, NR1I3, SPAM1, PFAS, S100A4, BRCA1, BLM, SMARCA1, PPAT, KNSTRN, ARHGAP11A, MCM5, MAPK8IP2, RAD51AP1, PDLIM4, TAF4B, TMEM63C, MRC1, LSAMP, TACC3, BUB1, PPP1R1B, MATN2, KIF15, PON3, FEN1, SLC22A31, NEK10, FAM161A, TFAP2A, LRRC3, KRT16, SLC26A2, UGT1A3, SI, APOBEC2, TRIP13, PSCA, OR51E2, NPM3, PLEKHA4, HACL1, DUT, TIFA, SCD5, RASGEF1A, MTFR2, APOC1, SLC5A1, CENPW, NYNRIN, GRIN2B, POGLUT3, RGS17, CDCA7, UGT2B11, KIF17, SHCBP1, TP53I11, ETV4, EPHA8, MKI67, CDCA2, MRAP2, PSRC1, TMEM198, SLC15A1, CHTF18, OTOP2, ITPRID1, LMNB1, ASF1B, CRYM, GPX2, DCLRE1B, TMIGD1, GGT1, CHAF1B, PAK6, F7, MMP24, PRC1, PALD1, CENPK, CPVL, AKAP19, PRAP1, RENBP, NCAPG, IFITM3, PHGDH, NUSAP1, UGT1A5, SSPN, SLC38A3, UBE2C, SPRED3, USH1G, RAC2, SPDL1, PNPLA1, TNNC2, ABCC2, B4GALNT2, RBKS, CYP4X1, ADRA1B, ZNF69, SLC22A7, DIO1, GPX8, PRR11, AWAT1, AVP, IGSF23, SLC28A1, ACMSD, AKAP12, MYB, FADS6, PTK7, CD44, CDCA7L, RASSF5, ZNF519, SLC1A4, NUP210, TNFSF4, ANKRD24, IFITM1, FANCD2, C21orf58, DTL, SLC47A2, GTSE1, TMPRSS6, LEKR1, CHST13, CCDC152, TMEM154, FHL3, TPBG, HJURP, AGT, CEP128, WDR76, VRK1, CENPF, ERN2, PYY, MT1A, RHCG, PYGL, MYBL2, KLHL13, CMSS1, PTTG1, C5orf34, ARMH1, CATSPERG, PLCH2, RTKN2, ADCY7, SLC19A1, SLC16A9, CDC45, CYP26B1, DMKN, TBX10, GPR17, TFPI2, BUB1B, FOXM1, TMEM252, CENPP, PEPD, HPX, CCL24, CIT, TGFBI, SAPCD2, LRG1, HCN4, FRMD1, C1orf105, CENPI, GINS4, RHBG, MPZL2, MND1, EMP2, VTN, CYP2D6, SLC26A9, KLKB1, RNF183, HIP1, FABP2, TICRR, RAD54L, IL33, CPO, ENTPD8, SLC25A34, ABCA3, FBXL16, SLFN13, CYP4F2, KHK, PLK4, MMS22L, TRIM59, TPSG1, TOP2A

Column: elife-50135-fig3-figsupp1-data1.xlsx-Figure_3-fig_suppl_1-source_d1-Unnamed_1
Caption: were cultured in parallel as described in (a). See also Figure 3—figure supplement 1, **Figure 3—figure supplement 1—source data 1**  Differentially expressed genes in duodenal organoids vs. adult duodenum, related to Figure 3—figure supplement 1
Genes (1336): HOXA1, CAPN13, BCL6B, LMO4, TAS2R20, KRT17, SPARC, SLC46A1, RPS15A, UCHL1, PDZRN3, BIK, SDR16C5, MUCL3, BGN, TMPRSS7, MYO5A, APOA4, SCN4B, G6PC1, CPNE6, GAST, RAB27B, LCA5L, DNAH7, PSORS1C2, ARG1, DEFB1, SPACA4, AJUBA, TUSC3, ACTL10, GPRC5A, MRO, MRC2, ATG9B, SAMD11, OMG, ABCG5, PXDN, PRCP, MMP11, CYTL1, CHMP4A, JPH1, GPSM3, RBPMS2, TMEM258, FOXC1, TMOD2, BACC1, DPF1, ANGPTL2, ADH1A, GAN, HES2, ANXA6, ITLN2, ELMO1, RSPH4A, DTX3, SLC5A12, NEUROD1, ARR3, TIGD4, C4A, HLX, SLC2A7, DNASE1, ST3GAL4, HSD17B2, DNASE1L3, ZNF583, TM4SF18, EVC, KRT23, COL28A1, RGL3, IGFBP5, PYURF, UPB1, DGKH, KCNK3, RASGRP3, BNC2, KCNK15, C7orf25, CACNA1H, FRAS1, SOX15, FBXL13, CIMIP2A, PRR4, CYP27A1, CD14, CAPN8, POP1, MEIS1, PLTP, SLC43A2, MEP1B, RASL12, DDIT4, MESP1, SEPTIN1, CCNJL, SGK1, ITGA9, TRPM6, TRAF3IP3, CD27, FHAD1, IQCH, RECK, DHRS9, CRYBA2, MYLK, PAX8, GRHL1, ALPG, AMH, SCG5, ESRRG, CLEC14A, PDE4B, KLK10, FAM227A, DDR2, ADH1B, CCDC150, FOSL1, CCNA1, MAP3K15, FHL1, SLC6A13, HHIPL1, SKAP1, KLK6, ODAM, GIMAP4, DNAH17, TRPA1, COL6A1, PIPOX, TNFSF9, GJB3, SLC7A5, SYNPO2, NOX1, MUC20, SLC2A1, XRCC4, ID3, GIMAP8, TRNP1, LRP8, SST, TMEM255B, EPS8L1, MT1F, TACSTD2, PMP22, PLXDC2, DUSP4, CCNB3, CD1D, OR7D2, GPR75, COL17A1, ANGPTL1, NOS2, GIMAP6, CYRIA, DAPP1, CDH26, FOLH1, CLDN23, GRIN3A, SPINK4, TRO, STAB1, TRIM7, ITGA11, THEM5, IL7, GUCA1B, ASPDH, VGLL3, ANXA10, SOAT2, PDGFRB, SLC7A4, PLAT, KRTCAP2, SERPINA1, ALOX12, FGL2, WBP2NL, DNAH5, STC2, MSN, CMC1, ANKDD1B, UGT2B15, GATD3, MUC6, TRAPPC5, CALD1, COL4A6, POLR3G, IL36R, NELL2, APOH, NOPCHAP1, NELL1, CYP39A1, IL33R, ALDH1L1, RIMKLB, SYT16, UNC79, TUBA3D, CTSW, MGAM, LMO2, CTHRC1, UQCRHL, CA12, MUC12, APOA1, MAK, F5, ELFN2, NEB, CALCRL, ILK, SPDYA, PHYHIPL, VSIG1, GREB1L, CHGA, FFAR1, CD34, HPDL, PPP1R1C, UGT2B7, SLAIN1, ADPRH, FMOD, POSTN, MS4A15, NAIP, CACNG8, GIMAP1, CLCA4, KRT19, SLC4A7, NT5C1B, FBN1, ENG, IL16, SYTL4, PLXND1, PPP1R14A, SPEG, KLK3, CPQ, MSRB3, FMNL3, DCUN1D5, RHPN1, CCDC80, DCDC2, RBMS3, MT2A, CELA3A, MME, EHD3, CD7, AOC3, LAMA4, SHROOM2, PRSS12, MATR3, CLDN18, FAM107A, RGS5, SCN1B, TNS1, SCHIP1, ZNF114, MT1B, LGALS9C, SIK1, CGREF1, APOD, ACE, MST1, SH2D6, A2M, CDH2, PTGS1, UST, RBM34, CENPE, CLMN, PREX2, APLP1, EFCAB5, PKLR, SLC51B, SLC5A2, ADH6, LURAP1L, SPTSSB, ARL6IP4, AUNIP, RGN, MT1H, ARTN, LRAT, C1R, SULT4A1, ASPA, PCSK2, AQP3, IL20RB, MMRN2, PROS1, HHIP, VWA2, MFAP2, MARCHF1, RASD1, RGPD8, RFTN1, CXCL5, DPYSL3, IER5L, PRF1, TSPAN4, FRMD5, CASKIN1, MUC1, PRG4, DNAJC12, FERMT2, GPX3, WDR49, PLA2G4B, SNAP25, LEMD1, COL6A3, MYOF, NCS1, CNDP1, SPINK5, NCALD, ANXA9, SATB2, RAB3C, SYT2, COX7A1, TEK, SLC25A18, CORO1A, EMILIN3, NWD1, SLC26A8, NETO2, LCN2, KCNMA1, ACER2, CLN5, STRIP2, HLA-DRA, SUSD2, DNAH3, THSD4, CAV1, U2AF1, SLC10A1, MS4A10, NCAM1, FER1L6, ATP8B4, CP, CEACAM7, ALPK3, AXL, SPIRE1, PRKCH, ECSCR, MCOLN3, C18orf32, ZNF599, LANCL3, NMB, CRIP1, FAM124B, EFEMP1, BCAN, TPM2, CLCF1, EMB, GIP, SHH, ZNF410, ABCG8, ASAH2, SLC16A10, CNNM1, CTSF, ROBO4, RDX, HLA-DPA1, CYP2C19, MMP12, CEL, CERCAM, ADAMTS4, STS, BASP1, RETNLB, IFFO1, CLIC6, TMPRSS15, SLCO4A1, SLC6A19, MAP1B, LAMC2, PRRT3, LIMS2, GLUD2, CSF1R, CTAGE4, ZNF165, SPDYE1, SLC1A7, SFRP5, COL8A1, PDK4, PRKCB, HLA-DRB1, ECT2L, GATA2, FLT4, TRIM34, BRCA2, SRMS, OVGP1, THBS1, SAA2, BEX4, RNF5, NDUFB2, PSMA2, STON1, IMPG1, VSIG2, TCF4, SHC3, HK2, TMEM38A, MMRN1, SLC22A3, FN1, GGT5, LRRC32, SGIP1, COL4A5, MAST1, ITGAL, TIE1, NLRP1, ZEB2, MARCHF3, SNX22, TEN1, BST1, ULBP3, GTF2H2, GPT2, CYP1A1, ZEB1, ADAMTS1, TAMALIN, SLC10A2, FLT3LG, ARHGEF15, CLCA1, EPHA2, PGM2L1, AGRN, DRD1, STAR, CADM1, HAPLN4, WFDC1, CRIP2, ABCG1, SLC2A2, CRYAB, LTBP2, TTLL10, FOXD2, ANXA3, SOCS2, CD68, LPL, SLC6A14, FAM131B, SRGN, FLNC, FSTL1, SEC16B, SERPINE1, CCL25, MACC1, TRIM69, SEMA3G, GSTM2, CHGB, TNS4, ADH4, LMOD3, SH2D3C, WDR88, SEMA6D, CPLX2, BEX1, GMFG, PRODH, REG3A, POLQ, TRIM31, REP15, RIMS3, MLN, RNF208, IGFLR1, ABI3BP, WNT16, SYDE1, VN1R1, PFKFB1, PITX2, ZNF532, FRMD6, CRPPA, ATP1A2, KLHL30, KIAA1549, ZNF844, CEACAM6, SCML4, COX6B2, DNAH6, F8, FBXW10, SHBG, DRC10, HAS3, ASPHD2, CLIC5, DOCK10, TSPAN1, AK7, MAMSTR, HECTD2, TMEM25, TUBB3, MSX2, CHODL, NR4A1, TNNC1, KRT13, ARHGAP31, ENPP7, FFAR2, CALHM2, CHRDL2, DTNA, COL5A2, C9orf43, DKK3, CHAC1, GFRA3, NTN1, SERPINF1, GNB4, BNIPL, MT1M, MT1E, PSORS1C1, GDF15, SULT2A1, GLIPR1, PSMA6, RP1L1, TRPV2, MPDZ, CPS1, TRIM29, ICAM2, JMJD7, HLA-DRB5, SCT, MYH11, AMT, PRR7, FYN, EML1, MZB1, PLVAP, MEI1, TAGLN, GOLGA6L10, SLC7A11, FAM186B, KLHL6, UBE2V1, SLC5A4, RPGRIP1, RARG, EVL, GNE, RAET1E, ANO1, DPYD, UGT1A4, SLC6A9, ATP2A1, COL12A1, TPH1, IRAK2, XPNPEP2, EMCN, RGS4, SMLR1, GLIPR2, FRZB, TESC, HBB, DRC2, CFD, MYH15, VIM, DDX47, SDS, RASAL1, LRRTM3, RIMKLA, B4GALNT3, S100A2, FGD5, NGFR, NPTXR, MYPN, SCTR, IGFBP1, LGI4, OTUB2, CXCL3, ZNF221, PREX1, MTMR8, NHS, CARD11, C17orf67, HESX1, LRRC7, ADAM19, SLC8A1, PALM3, CSF2RB, KLHL41, TUBA1A, KCTD14, KCNJ14, N4BP3, FIBCD1, FAM78A, SPATA31H1, ITGA5, PALM, HLA-DPB1, SYNGR1, CIITA, LAT2, NOTCH4, DAAM2, C8G, FEZ1, ARMCX1, ST6GAL1, PSAT1, LCN15, CCM2L, SRD5A3, FSCN2, ALDH8A1, FAM20C, GNAO1, CFB, PNPLA3, SEMA3F, CFI, GCKR, KLHDC7A, NSG1, INSYN2A, TSPAN7, HOMER3, CDH3, FREM2, C4B, EDA2R, ACSL6, CAMTA1, NEXN, RHOJ, CLSPN, ARHGDIB, KLHL33, GOLGA7B, BHLHE41, SLC23A1, PGM5, MTHFD1L, HIC1, BIN2, CEACAM5, CYTH4, C12orf75, EREG, CD160, SLC25A21, TRPV6, CMTM3, DUOX2, PLCB1, FGF14, FOSB, RASA4, CPA2, GLT8D2, COL6A2, GIMD1, UGT3A1, ZNF415, E2F7, NAA38, DCAF4L1, SLC7A9, RNFT2, LDB2, SLC6A4, VWF, NOL4, TTC7B, FABP4, SULT1B1, MT1X, GREP1, FLI1, PLXDC1, RARB, MYO15A, GIMAP7, MPP1, TTC36, SLC5A11, TEX14, EIF5AL1, ANKRD22, RGCC, NNMT, ITGA1, PKIA, ZFHX2, CD74, PILRB, RPL37A, TRIB3, PPP1R16B, DOCK11, DCN, FNDC4, APLNR, TTYH2, KRT12, SPNS2, CD24, ABI3, SEMA6B, ADORA2B, CFL2, CFH, ALOX5AP, SGCE, ADAP2, SLPI, FZD1, COL1A1, ITGB3, PTPRN, MAP6, NREP, LAT, TPST1, LRP12, GABARAPL1, POLR1G, SCG2, MT1G, SRPX, SPINK1, FLRT2, NME9, RASSF2, STAB2, SYNE1, FMNL1, COL5A1, ADORA2A, TMEM200A, PHLDA2, FTCD, FFAR4, RAB3B, MYCT1, PRKAR2B, FSIP2, HSPB8, RCAN2, ADAMTS7, PTPRM, FSIP1, GHRL, C4orf36, MYL9, REG1B, COLEC12, CLTCL1, EEF1G, WWC2, ADTRP, KCNJ9, TNFSF12, VWA3B, PALMD, FOXQ1, ITGB2, STK31, JAK3, ERMN, ANGPTL6, ANKRD61, MEX3A, NHEJ1, TAL1, RAB3IL1, CYP2W1, GNG2, RBM4, SULT1A2, TGFB1I1, SLIT3, GBA3, IL1R1, INHBE, GSTA2, KIT, ASB14, TREML2, PTX3, TP53TG5, GLRX, MYEF2, PTPN14, SH3TC2, S100P, BMP6, SOX18, SYT12, SPOCK2, CLEC2B, HAPLN2, LRRC69, TTC9, TMEM204, MVB12B, PPIL6, ZBTB7C, EFEMP2, LARP6, PLA2G3, PLEKHO2, AQP10, NES, HSPA12B, CRISPLD2, DENND2A, S100A5, UGT2A3, PLA2G2A, NCF2, CCDC89, SHE, AK4, CYP3A4, DEFA5, CFAP251, KRT72, GPR143, MYO1F, NRXN2, S100G, PECAM1, GC, TDO2, LMCD1, F13B, RDH12, RNF112, LAPTM5, WAS, AEBP1, RHBDL2, HYDIN, PCSK9, TXNDC5, KIF26B, CPNE5, PTP4A3, CLDN1, PLA2G1B, NCEH1, AQP7, LYPD1, SYNC, APBB1, CYP4A11, PLEKHN1, CD52, PDE2A, LCT, NOXRED1, CRMP1, TNC, HTRA3, ERG, RPS29, TSPAN11, CCDC200, GJB4, LBH, TMEM132E, PDE6A, PDGFD, IFITM2, ENPP2, GABBR1, KCTD15, SERPINE2, CD244, TMEM151A, FASN, GUCA2A, SLC2A6, MAP3K9, KRT80, IFNE, SPTBN2, TREH, ACAP1, LRRC46, PPP1R1A, ZNF460, PIP5KL1, XKR6, RNF150, APOC3, ZG16, LYVE1, VKORC1, ACAD11, CYB5A, COPZ2, DEFA6, ADA, ATOX1, CD93, MAPK12, FGFBP1, ARMCX2, SYT11, PLCB4, SLC2A9, PRAM1, PET100, CD5, CHST1, GCG, MCAM, EPB41L3, VASH1, WNT5B, CCK, NLN, NDUFA3, GALNT5, F10, ACTA2, RASSF8, FGFR1, LUM, RBP2, DYSF, KISS1, APBA2, DPF3, MXRA7, ANKRD18A, APOC2, KRT15, PITPNM3, IL1R2, ERVMER34-1, RPL17, PADI2, AXIN2, ATP6V1C2, EXPH5, ESM1, LRRN2, ABCA13, GPR37L1, PNLIPRP2, S1PR1, NAT8, SEMA6C, RAPGEF4, SARNP, CCNO, TCN1, RNF130, GLIS3, JAM3, NCF4, HRH2, CDKL1, CHP2, C14orf132, ENPEP, RNF157, NQO1, KRTAP5-1, TMPRSS9, DNAH2, GAD1, ITGA2B, RNF39, WNT9B, WIPF1, RASEF, TMEM163, NEU4, PRPH, SPSB3, CCDC78, MUC4, C2, SMIM3, CLDN5, PBX4, IGF2BP3, KCNN3, EVI2A, PLEKHO1, LETM2, BCL2L2-PABPN1, ADCY10, DUOXA1, DOCK8, KIF24, HCLS1, KCNN4, DBNDD1, EIF4A1, TFEC, ADRA1D, TFF1, KLK11, FES, PDE6C, DNAH12, SERPINA4, PRKG2, IGSF22, TMPRSS5, ANKFN1, KRT2, FEM1A, GABRA2, NDUFA13, PIM2, RGPD3, DOK7, ZSCAN18, HLA-DMB, SCD, GJA1, TMEM160, SEPTIN5, CNRIP1, GYPC, CRABP2, IL1A, HOPX, FBXL7, ALPI, EMP3, SLC43A3, CITED1, ACY1, TRPC7, RHD, PCSK1N, TTR, PRICKLE2, PLSCR4, SCARA3, PTPRD, GPR34, GRAMD1A, AKT3, PHLDA3, APOB, MMP7, CDKN2A, ADCY2, FKBP10, LRFN4, IGSF6, KIAA1549L, GP6, COL13A1, SYP, AGAP4, STMN3, GNG11, KDR, DNAJB5, EMILIN1, IL12RB1, SRCAP, FBLN5, ACRBP, UBQLNL, CDH5, FAM169A, SLC31A2, LONRF2, MUC17, DAB1, APOE, ADAMTS15, EDN3, HLA-DOB, HEPACAM2, RSPH9, CLDN11, NLRP6, SPTBN5, RHOV, SPDYE3, PI3, KLLN, SNX15, TMEM150C, AMZ1, GSN, FBXO17, SVOP, CHN1, HLA-DQB1, C11orf96, CNTNAP3B, ARHGEF17, DGCR6, MYEOV, LPAR1, NBEA, DENND10, SEC11C, PIK3R2, FMO3, PCOLCE, LRRIQ4, FKBP11, TIPE3, EGFL7, KHDC1, EEF1D, MLPH, PROSER2, FBXW10B, DPEP1, CERS4, SORBS1, UCN3, SLC2A5, NMU, STYK1, ABHD16A, HMGCS2, GMPR, POU2AF1, MAP1A, ANGPTL3, CHST11, SFN, KCTD12, ATP8B2, EFNA5, TMEM253, PPM1J, LGALS1, NOVA2, CALB2, HAL, TOP3B, MGP, RBP1, SLC2A3, IFI30, PLCD3, LIMD2, KRT7, ARMCX5-GPRASP2, RBM44, ADAMTSL1, FZD3, LRRC37A, TRHDE, IRF9, CCL14, EPHX4, MXRA5, TMEM229A, LOX, SLC22A17, FGD6, ZNF860, POU2F1, F11, ONECUT3, IGFBP7, GPC6, FNBP1, ATP6V1E2, DSE, PPM1N, NID1, DKK1, TMC8, CFTR, PALM2AKAP2, SCGN, RASGRP1, CALY, KCNH6, NDUFA7, GIPR, CLN3, FA2H, CD36, C16orf89, SYNM, NFASC, APC2, RBP3, HLA-DMA, MMP2, CA7, ADAMTS9, OTOP3, CLDN9, BMAL2, CLU, CDK14, DUSP15, KCNK16, DZIP1, ZNF521, CORO2B, GP2, FLT1, HAGHL, UGT2B17, ERCC6L, SERHL2, LRRC8E, ABCC11, CLMP, RELN, SULT1A1, PRSS22, CD226, TERT, MRPS24, IGFBP6, MIA2, LOXL2, SLC37A2, GUCA2B, RAP2B, FAM184A, INMT, RNASEK, PABPC3, ZNF670, ARHGAP27, CEACAM20, PTGR1, REG1A, DERL3, LAX1, CAPN11, CDH13, SPON2, DIPK2B, LRP2BP, RNASE4

Column: elife-50135-fig3-data2.xlsx-Figure_3-source_data_2-Unnamed_1
Caption: (blue circle) (Figure 3—source data 1) and adult duodenum compared to organoids (yellow circle) (**Figure 3—source data 2**)  Differentially expressed genes in adult duodenum vs. duodenal organoids, related to Figure 3
Genes (1037): GP6, PIP5KL1, PLEKHO2, KCTD12, CRYAB, TSPAN11, IGFLR1, SOCS2, TREML2, COL17A1, CHMP4A, RAB3B, PAX8, TPH1, PALM3, MTMR8, HIC1, EMILIN3, CA7, CASKIN1, SNAP25, VWA2, FKBP11, PLXDC2, OTUB2, SOX15, RPS29, WAS, PLVAP, PLA2G2A, CYRIA, PTPN14, ASPHD2, TPM2, PRRT3, KCTD15, ITGB2, STRIP2, CCNO, SPTSSB, LGI4, PBX4, RHD, COL1A1, FRZB, CCDC89, SPNS2, EXPH5, RGS4, RASL12, KLK6, CRMP1, SERPINA1, PPP1R1C, PSORS1C2, APLP1, TTYH2, CACNG8, SLC22A17, ADORA2B, DAPP1, BEX1, B4GALNT3, DAB1, ANXA3, FLT4, NWD1, SIK1, DPYSL3, RIMKLA, GHRL, AXL, TEN1, ATP6V1E2, KCNJ9, TMEM253, PRSS12, UBE2V1, ITGA1, NCEH1, LAT, NREP, MAP3K9, ELFN2, NT5C1B, COL6A3, LAPTM5, CD160, RNF157, HAS3, C7orf25, ANXA6, LGALS9C, DEFA6, CXCL5, WDR88, SPDYE1, BIN2, CD226, RNF150, STAB2, KCNN3, CDKN2A, SRD5A3, TRIM69, RAB3C, DDX47, APLNR, LRP2BP, REP15, LONRF2, CLN3, CCL25, HOPX, FLRT2, CD5, NHS, CNDP1, GLUD2, ASPA, PLTP, KRT72, ZNF165, PRKCH, NDUFA7, C4B, SLC7A11, DNASE1L3, TNFSF12, EPS8L1, ZEB1, FZD1, LTBP2, EFEMP2, ANKRD61, LAT2, REG1A, VASH1, ATP1A2, SPSB3, JPH1, DOCK10, FREM2, DBNDD1, ADPRH, KRT80, DRC10, GPR34, RGL3, GUCA1B, CNTNAP3B, LAMA4, FHAD1, CERS4, ARMCX5-GPRASP2, CPLX2, OR7D2, AMH, CLMP, IFFO1, MLN, SERPINE2, SH2D6, ZNF114, RNF130, GNG2, EVL, ALPG, IGFBP6, CFD, EMB, TRIM7, GREP1, CALHM2, EEF1D, CFH, MZB1, NBEA, LOXL2, DSE, MUC12, ABCC11, SPINK5, ACSL6, FGFR1, SYP, RNF39, COLEC12, LRRTM3, SPACA4, EMP3, ZNF583, LMO2, CD52, TFF1, UCHL1, KIAA1549, CAV1, ANKDD1B, SRMS, MVB12B, CLDN23, IQCH, LEMD1, TPST1, TMEM255B, GRAMD1A, NRXN2, TUBA3D, BACC1, ERMN, SCG5, ACTL10, MATR3, DCUN1D5, SYNPO2, GPR37L1, FA2H, NCS1, MEI1, PTGR1, LCN15, RASEF, ERVMER34-1, SYT12, SPDYE3, SVOP, IRAK2, KIF24, CCDC80, NAA38, NHEJ1, GLIPR1, UNC79, SLC7A5, LMOD3, SPATA31H1, SEPTIN4, MARCHF3, PHLDA3, CPA2, C16orf89, PLCB4, LANCL3, SRCAP, PTPRM, FKBP10, RP1L1, RELN, KIT, PCSK2, RARB, SHC3, SEC16B, FGD6, SPINK1, CSF2RB, PABPC3, ARHGAP27, ADAMTS4, TSPAN1, PRAM1, GOLGA6L10, TMEM38A, RHOV, PHYHIPL, DTX3, ITGAL, PLAT, RNF208, SCHIP1, PHLDA2, COX6B2, PIK3R2, NLN, C4A, THEM5, GSTM2, ABI3, IL12RB1, FBXL7, HSPA12B, FGFBP1, FOXD2, EEF1G, ATP2A1, STS, CEACAM7, PMP22, GJA1, AMZ1, PRKCB, GLIPR2, KRT19, KLHL6, ANGPTL6, NGFR, PPP1R16B, LMO4, GFRA3, ABI3BP, CDKL1, A2M, FMOD, PRR7, DNAH3, CACNA1H, FNBP1, TP53TG5, SHH, WWC2, RCAN2, LRFN4, SNX22, HLX, ZNF670, IFITM2, C17orf67, FSIP2, DUSP4, TRPC7, APOD, SLIT3, WBP2NL, LYPD1, DTNA, SPTBN2, FOSB, EIF5AL1, FMNL1, XRCC4, GNAO1, S100A5, GCG, RASD1, SYNC, NDUFB2, SLC26A8, MYH15, ACER2, CYP39A1, GP2, SDR16C5, GIMD1, SKAP1, ATP8B4, STMN3, HECTD2, DCAF4L1, HOMER3, PGM2L1, KLK3, TAL1, BMP6, LMCD1, MUC6, RAB27B, TAMALIN, VGLL3, NDUFA13, NQO1, PLEKHN1, CDH3, RDH12, DGCR6, RASSF8, RNFT2, ZSCAN18, PRR4, CHST1, CORO2B, AMT, HBB, SLAIN1, HK2, PFKFB1, PDE4B, FAM184A, CLU, LRRC37A, MYLK, CD34, FLT3LG, GABRA2, RGPD8, DGKH, SHROOM2, HCLS1, LBH, TERT, CDK14, CPS1, GIP, FAM169A, PDE6A, SLC2A1, ADAM19, LRRIQ4, GNB4, POU2F1, GIMAP8, SORBS1, NFASC, MRPS24, PLXDC1, SAMD11, FES, SLC16A10, BHLHE41, DDIT4, CD244, BNIPL, CORO1A, SYT11, FGF14, EFNA5, IGF2BP3, CLEC2B, EDA2R, CEL, RETNLB, ATOX1, KRTAP5-1, SYTL4, NOVA2, RBP3, SEMA3F, NELL2, GATA2, DKK3, SLC43A3, SLC22A3, FGD5, S100P, SCGN, PCOLCE, ILK, ADAMTS9, GREB1L, FLI1, SLC5A2, ONECUT3, KRTCAP2, RPGRIP1, PI3, BCL2L2-PABPN1, GRHL1, PITX2, ARHGAP31, PSMA2, KCTD14, PRG4, KLHL33, CMTM3, PILRB, FEM1A, ALOX12, IL36R, GPT2, IER5L, EFCAB5, GAD1, BCL6B, KCNJ14, TCF4, TMC8, LPAR1, CALY, ALOX5AP, C12orf75, KHDC1, SPINK4, SLC2A6, GDF15, DNAH6, GPSM3, GOLGA7B, ARMCX2, CD27, NCF2, CFL2, EML1, CXCL3, CFI, DHRS9, CITED1, CRABP2, C1R, TEK, CPNE5, TMPRSS9, MAP1A, IL1R2, S100A2, SGCE, FBN1, KLHL30, BCAN, NOS2, SLC7A4, FBXW10B, GALNT5, HTRA3, DDR2, INMT, KLLN, KRT23, TRIM31, MAP3K15, LIMD2, HYDIN, GAN, TRAPPC5, GABARAPL1, PROS1, ACTA2, FAM107A, NCALD, SEC11C, ZNF410, AUNIP, TRNP1, MYH11, FOXC1, DEFA5, SLC6A14, GABBR1, HES2, COPZ2, RAPGEF4, SLC1A7, ZNF415, BNC2, PPP1R1A, OMG, TTC7B, CLTCL1, UBQLNL, GPX3, VWA3B, NEUROD1, FBLN5, PDE6C, CRYBA2, CAPN11, SULT1A2, RASGRP3, FSTL1, ALDH8A1, FAM186B, TAGLN, SEPTIN1, C14orf132, TMEM204, FAM78A, FERMT2, ELMO1, NSG1, TNFSF9, UGT3A1, PREX2, CTAGE4, PPM1J, TM4SF18, POP1, DOCK11, CP, CYP2C19, RGS5, SAA2, LRRC7, ACAP1, RGPD3, GTF2H2, FBXL13, ADTRP, PDGFRB, RHBDL2, ARHGDIB, CCNJL, KRT12, RIMKLB, FLNC, NCF4, RSPH9, GPRC5A, TTC9, FRMD5, SYNE1, HLA-DOB, AKT3, HMGCS2, VSIG2, N4BP3, PYURF, COX7A1, CHST11, MUC17, CFTR, TRIB3, FFAR2, SEPTIN5, NAIP, PRF1, SLPI, COL8A1, DERL3, PGM5, SCD, GIMAP1, TRIM34, NDUFA3, FBXO17, EPHA2, RNF5, TNC, SYNM, FSIP1, PPIL6, TMEM258, KRT2, ADRA1D, DPF1, MYEOV, ST6GAL1, CYP2W1, EMILIN1, MMRN2, KLHDC7A, APOE, FLT1, PRKAR2B, HEPACAM2, TMOD2, IL16, PRSS22, EREG, DAAM2, RBP1, MXRA7, RDX, HAGHL, CHGA, GRIN3A, IL1A, TMEM160, IGFBP7, SLC8A1, GIPR, COL12A1, PADI2, SERHL2, SLC25A18, HLA-DPA1, MAK, GJB4, RBMS3, ACY1, FASN, ITGA9, FSCN2, ITGA2B, RAP2B, SHE, ZBTB7C, PTGS1, TESC, HHIPL1, ARR3, ECT2L, HAL, FIBCD1, DNAJC12, MAST1, CELA3A, LRRC32, ADAMTSL1, SLC10A1, MUCL3, U2AF1, DNAH7, RBM4, ARMCX1, THBS1, VN1R1, KCNK3, GSN, ASB14, STK31, MLPH, ARL6IP4, MYOF, EVI2A, MRC2, F8, FHL1, MEIS1, GMPR, LCA5L, MUC20, SCN1B, TIGD4, MAP6, IGSF6, SCN4B, CNNM1, F5, CD7, IRF9, DPF3, PIM2, TRIM29, RAET1E, ZNF521, CD74, OVGP1, PTPRN, DOCK8, BGN, NLRP1, MCOLN3, DCN, BEX4, TGFB1I1, EVC, FER1L6, ZNF460, ID3, MYEF2, ZNF844, FEZ1, JMJD7, JAM3, SLCO4A1, CALD1, WFDC1, RIMS3, RBM34, HLA-DPB1, CDH13, HRH2, BMAL2, DZIP1, NR4A1, PLEKHO1, AGAP4, PLA2G4B, MEX3A, MMP2, PLCD3, CLDN9, C11orf96, RFTN1, LURAP1L, NELL1, COL4A5, REG3A, ADCY10, ODAM, RECK, CHAC1, TRAF3IP3, FAM124B, PET100, C9orf43, TNNC1, TDO2, MYPN, MMP7, APBA2, EIF4A1, PREX1, TMEM150C, CCDC78, SYT2, COL4A6, GPR143, TMEM163, CGREF1, GGT5, SERPINF1, LRRN2, FFAR1, ZNF599, ANGPTL2, APBB1, INHBE, POLR3G, FYN, FRAS1, WNT16, APC2, DUOXA1, TTLL10, IGFBP5, HOXA1, RNASEK, HHIP, TUBA1A, CYB5A, TOP3B, MYO15A, REG1B, GLIS3, CD68, PITPNM3, CIITA, CFAP251, CLN5, PALM2AKAP2, RPL37A, NEXN, RHPN1, KIAA1549L, ICAM2, CDH2, PRCP, FRMD6, HSD17B2, KRT15, ARG1, AXIN2, HESX1, PLSCR4, SATB2, KLK11, LRRC46, MYO5A, NETO2, AJUBA, CSF1R, POU2AF1, RPS15A, SPIRE1, XKR6, NMB, ABHD16A, BASP1, UCN3, CD24, C2, ZEB2, CRIP2, AK7, CEACAM5, POLR1G, IMPG1, ITLN2, TMPRSS7, PALMD, NOX1, BIK, GJB3, TRO, NOPCHAP1, HSPB8, LDB2, WIPF1, LETM2, MIA2, FOSL1, ST3GAL4, MFAP2, DKK1, DNAH17, CIMIP2A, CRPPA, SYDE1, RSPH4A, SH2D3C, RAB3IL1, RASA4, AOC3, SDS, CADM1, PNPLA3, RNF112, DNAH12, KCNK16, NME9, PROSER2, TAS2R20, CTSF, IL7, ZNF221, GPC6, ADH1B, ANKRD18A, PSORS1C1, SYNGR1, SLC25A21, STAR, TEX14, TACSTD2, KISS1, TRPA1, FMNL3, PTP4A3, IL20RB, TNS1, CLDN11, PSMA6, NCAM1, UQCRHL, PLCB1, TXNDC5, CYTH4, IFNE, SH3TC2, PDZRN3, STON1, CD14, CERCAM, PPM1N, DRC2, CTHRC1, PDGFD, TSPAN4, RGCC, ADCY2, ZNF532, NOXRED1, CLCF1, SULT1A1, GLT8D2, LRRC8E, F13B, SFN, RASSF2, ULBP3, CMC1, IGSF22, MAMSTR, SLC2A9, CFB, DPYD, SERPINA4, SLC10A2, NES, ZNF860, C4orf36, IL1R1, SLC31A2, ANGPTL3, ATP6V1C2, RASGRP1, ATG9B, NEB, CLCA4, LOX, PTPRD, KLHL41, RNASE4, DOK7, MMP11, ANXA9, NTN1, IFI30, CA12, APOC2, ANXA10, HLA-DMA, HLA-DQB1, MSX2, ZFHX2, ARTN, ENG, JAK3, LAX1, NID1, CLDN18, GPR75, SPON2, SPTBN5, FNDC4, RPL17, GCKR, MYO1F, SNX15, LAMC2, LARP6, EHD3, CHN1, RBM44, DNAJB5, MAPK12, FZD3, SYT16, LRRC69, MSRB3, ARHGEF17, PDE2A, FFAR4, DCDC2, CEACAM6, DENND2A, NOL4, CAMTA1, SCARA3, VKORC1, ITGA11, SPEG, CAPN8, PKIA, FMO3, LRP12, CLMN, NPTXR, ANGPTL1, DENND10, SARNP, SPDYA, AEBP1, ADAMTS1, AGRN, INSYN2A, SGIP1, GNE, HAPLN4, PRICKLE2, SLC2A3, CLDN1, STYK1, TUSC3, TUBB3, MACC1, CYP4A11, CCL14, NOTCH4, TMPRSS5, MXRA5, MESP1, AK4, C18orf32, CCNB3, GATD3, LUM
